Source: Rummagene, which extracts columns of genes from supplementary tables. Genes are given as human symbols even where the study used another organism, and not in the table's order.

Genes (6): MCM2, MCM3, MCM4, MCM5, MCM6, MCM7
Column: jciinsight-8-172143-s155.xlsx-Fig_3A-Unnamed_1; jciinsight-8-172143-s155.xlsx-Fig_3B-Unnamed_1
Caption: Supporting data values

Genes (402): A2ML1, ABCF1, ABLIM1, ACAD9, ACADVL, ACOT1, ACOT7, ACOX3, ACP3, ACTN1, ADAR, ADD1, ADH7, ADIRF, AGFG1, AHNAK, AHNAK2, AIMP2, AIP, AK4, AKR1B10, AKR1C2, AKR1C3, ALDH18A1, ALDH3A1, ALDH6A1, ALOX15, ANKRD35, ANXA2, ANXA3, ANXA6, AP2B1, APOL2, ARHGDIB, ARHGEF5, ARPC1B, ASPN, ASS1, ATAD3A, ATP1B1, B2M, BLMH, BSG, BZW2, C6orf132, CA2, CALML3, CALML5, CAPN14, CAPNS2, CASP1, CBR3, CCAR2, CCDC6, CD14, CD44, CD59, CD9, CDA, CDH3, CDK1, CDKN2AIP, CES1, CES2, CHCHD3, CHD4, CKAP4, CLC, CLCA4, CLIC3, CLIC4, CMAS, CNN2, CNN3, CORO1A, CORO7, COTL1, COX17, CPNE3, CPSF7, CRCT1, CRIP2, CRISP3, CRNN, CRYAB, CSK, CSTA, CSTB, CTSC, CTSD, CTSG, CYB5A, CYRIB, CYSRT1, DAPL1, DDAH1, DDX21, DDX39A, DDX46, DDX5, DHRS1, DNAJA1, DOCK9, DPYD, DPYSL2, DSC2, DSG1, DSP, DUOX1, DUOXA1, ECM1, EFHD2, EHD2, EHD3, EIF2AK2, EML4, ENDOD1, ENDOU, EPHX2, EPPK1, EPS8L1, EPS8L2, EPX, ESYT1, EVPL, F13A1, FABP5, FAM120A, FAM162A, FAM25G, FAM3C, FEN1, FERMT3, FLNA, FLOT1, FUBP1, FXR1, GBP2, GBP6, GDPD3, GGH, GLRX, GLTP, GMDS, GMFG, GNL1, GPT2, GPX4, GRN, GTF2F1, GTF2F2, GUK1, H1-10, H1-2, H1-3, H1-4, H6PD, HCFC1, HCLS1, HEXB, HIBADH, HK2, HMGB2, HMGB3, HMGN2, HMGN4, HNRNPL, HOPX, HPGD, HSPA2, HSPB1, HSPB8, HSPH1, IDH3A, IFI16, IFI35, IL18, IL36A, IMMT, IMPA2, ISYNA1, ITGB1, ITGB4, ITIH1, ITIH2, IVL, KIF21A, KLK11, KLK13, KLK7, KPNA2, LASP1, LCP1, LGALS1, LGALS3BP, LGALS7, LIMA1, LSP1, LSR, LTA4H, LUZP1, MAB21L4, MAP7D1, MAPK13, MAPK3, MCM2, MCM3, MCM4, MCM5, MCM6, MCM7, ME1, MGLL, MRPS9, MSN, MTA2, MTPN, MTREX, MUC21, MUC4, MVD, MVK, MX1, MYO1E, MYOF, MZB1, NAGK, NAMPT, NAPA, NASP, NCCRP1, NDRG1, NDUFV2, NEBL, NFKB1, NIBAN2, NNT, NPEPPS, NRBP1, NUCB1, NUCB2, NUP153, NUP50, NUP93, PACSIN2, PADI1, PAK2, PAPSS1, PARP1, PC, PDLIM2, PDLIM4, PDS5A, PELP1, PFAS, PFKM, PGRMC2, PHF5A, PHGDH, PITHD1, PKP1, PLCD1, PML, PMVK, PNN, POLDIP3, PPFIBP2, PPL, PPM1G, PPP1R13L, PPP1R9B, PPP3CA, PPT1, PRDX5, PRG2, PRG3, PRPF19, PRPF6, PRPF8, PRSS27, PSMB10, PSMB9, PSME2, PTGR1, PTK6, PTMA, PTPN6, PXN, PYGB, QSOX1, RAC2, RANBP9, RCC2, RGS10, RHOG, RNASE3, RNASE7, RNASET2, RNF213, RPA1, RPA2, RRBP1, RSL1D1, RTN4, S100A14, S100A16, S100A4, S100A8, S100A9, S100P, SAE1, SAMHD1, SAP18, SBSN, SCIN, SCP2, SCRIB, SEC23A, SEPHS1, SERPINB1, SERPINB2, SERPINB4, SERPINC1, SERPINH1, SF3A2, SF3B1, SH2D4A, SH3BP1, SH3GLB2, SHMT1, SLURP1, SMARCA4, SMARCC2, SMARCE1, SMC1A, SNAP23, SNRPA, SOD3, SPINK5, SPRR1A, SPRR3, SPTBN2, SRP72, SRRM1, SRRT, SRSF9, ST14, STARD10, STIM1, STMN1, STOM, STX12, SULT2B1, SUMF2, SUPT16H, SVIL, SYNPO, TACC2, TAP2, TAPBP, TBCB, TCEA1, TCOF1, TECR, TFRC, TGM1, TGM3, TMOD3, TMPRSS11B, TMPRSS11E, TNC, TNFAIP6, TOLLIP, TOM1, TP53I3, TPD52L1, TPM4, TPRG1, TRAFD1, TRIM29, TRIP10, TRIP12, TSTD1, TTC1, TTC22, TUFT1, TYMP, UBA6, UBA7, UBE2M, UGDH, UPP1, VASP, VIM, VPS37B, VPS4B, VSIG10L, VWA5A, XRN2, YOD1, ZNF326, ZYX
Column: jciinsight-8-172143-s154.xlsx-DEP-Unnamed_0
Caption: Supplemental table 3

Genes (2144): A1BG, A2M, A2ML1, AARS1, ABCD3, ABCE1, ABCF1, ABCF2, ABHD14B, ABI1, ABLIM1, ABRACL, ACAA1, ACAA2, ACACA, ACAD9, ACADM, ACADSB, ACADVL, ACAP2, ACAT1, ACAT2, ACBD3, ACIN1, ACLY, ACO1, ACO2, ACOT1, ACOT11, ACOT7, ACOX3, ACP3, ACSL3, ACSS2, ACTG1, ACTL6A, ACTN1, ACTN4, ACTR1A, ACTR1B, ACTR3, ADAM10, ADAR, ADD1, ADD3, ADH1B, ADH5, ADH7, ADIRF, ADK, ADPRS, ADRM1, ADSL, ADSS2, AFDN, AFG3L2, AFM, AGA, AGFG1, AGL, AGPS, AGRN, AGT, AHCTF1, AHCY, AHCYL1, AHNAK, AHNAK2, AHSA1, AHSG, AIFM1, AIMP1, AIMP2, AIP, AK1, AK2, AK3, AK4, AKR1A1, AKR1B1, AKR1B10, AKR1C2, AKR1C3, AKR7A2, ALAD, ALDH16A1, ALDH18A1, ALDH1A1, ALDH1A3, ALDH1B1, ALDH2, ALDH3A1, ALDH3A2, ALDH4A1, ALDH6A1, ALDH7A1, ALDH9A1, ALDOA, ALDOC, ALOX15, ALYREF, AMBP, ANK1, ANK3, ANKRD22, ANKRD35, ANO1, ANP32A, ANP32B, ANXA11, ANXA2, ANXA3, ANXA4, ANXA5, ANXA6, ANXA7, ANXA8L1, ANXA9, AP1B1, AP1G1, AP2A1, AP2A2, AP2B1, AP2M1, AP3B1, AP3D1, AP3M1, AP3S1, APEH, API5, APMAP, APOA1, APOA2, APOA4, APOB, APOC3, APOD, APOE, APOH, APOL2, APPL1, APRT, ARCN1, ARF5, ARF6, ARFGAP2, ARFIP1, ARHGAP1, ARHGDIA, ARHGDIB, ARHGEF1, ARHGEF10L, ARHGEF5, ARHGEF7, ARL3, ARL6IP5, ARL8B, ARPC1A, ARPC1B, ARPC2, ARPC3, ARPC5, ARPC5L, ASPH, ASPN, ASS1, ATAD1, ATAD3A, ATG3, ATIC, ATL2, ATL3, ATOX1, ATP13A1, ATP1A1, ATP1B1, ATP1B3, ATP2A2, ATP2B4, ATP5F1A, ATP5F1B, ATP5F1C, ATP5F1D, ATP5F1E, ATP5IF1, ATP5ME, ATP5MG, ATP5PB, ATP5PD, ATP5PF, ATP5PO, ATP6V0D1, ATP6V1A, ATP6V1B2, ATP6V1D, ATP6V1E1, ATP6V1G1, ATP6V1H, ATXN2L, AZGP1, B2M, BACC1, BAG3, BAG6, BAIAP2, BAIAP2L1, BANF1, BASP1, BAX, BCAP31, BCAT2, BCKDHA, BCL10, BCLAF1, BDH1, BDH2, BGN, BICD2, BICDL2, BKGD, BLMH, BLVRA, BLVRB, BOLA2, BPGM, BPNT1, BRIX1, BRK1, BROX, BSG, BTF3L4, BUB3, BUD31, BZW1, BZW2, C1QB, C1QBP, C1orf116, C3, C4BPA, C6orf132, C9, CA1, CA2, CAB39, CACYBP, CAD, CALML3, CALML5, CALR, CALU, CAMK2D, CAMSAP3, CAND1, CANX, CAPG, CAPN1, CAPN14, CAPN2, CAPNS1, CAPNS2, CAPZA1, CAPZA2, CAPZB, CARHSP1, CARM1, CARS1, CASP1, CASP3, CAT, CAVIN1, CAVIN2, CAVIN3, CBR1, CBR3, CBX1, CBX3, CBX5, CC2D1A, CCAR1, CCAR2, CCDC124, CCDC47, CCDC6, CCS, CCT2, CCT3, CCT4, CCT5, CCT6A, CCT7, CCT8, CD109, CD14, CD2AP, CD44, CD59, CD9, CDA, CDC37, CDC42, CDC42BPB, CDC5L, CDH1, CDH3, CDK1, CDK5RAP3, CDKN2AIP, CDV3, CEACAM5, CERS3, CES1, CES2, CFB, CFH, CFI, CFL1, CGN, CHCHD3, CHD4, CHMP1A, CHMP1B, CHMP2A, CHMP3, CHMP4B, CHMP5, CHORDC1, CHTOP, CIAPIN1, CIRBP, CISD1, CKAP4, CKAP5, CKB, CKMT1A, CLC, CLCA2, CLCA4, CLIC1, CLIC3, CLIC4, CLIP1, CLTA, CLTB, CLTC, CLU, CLUH, CMA1, CMAS, CMPK1, CNDP2, CNN1, CNN2, CNN3, CNOT1, CNOT12, CNP, CNPY2, COA3, COASY, COBLL1, COL14A1, COL17A1, COL18A1, COL6A1, COL6A2, COL6A5, COL7A1, COLGALT1, COMT, COPA, COPB1, COPB2, COPE, COPG1, COPG2, COPS2, COPS3, COPS4, COPS5, COPS6, COPS8, COPZ1, CORO1A, CORO1B, CORO1C, CORO7, COTL1, COX17, COX4I1, COX5A, COX5B, COX6B1, COX6C, COX7A2, COX7C, COXFA4, CP, CPNE1, CPNE3, CPOX, CPPED1, CPSF6, CPSF7, CPT1A, CPT2, CRABP2, CRCT1, CRIP1, CRIP2, CRISP3, CRKL, CRNN, CROCC, CRYAB, CRYBG2, CRYZ, CS, CSDE1, CSE1L, CSK, CSNK1A1, CSNK2B, CSRP1, CSRP2, CST3, CSTA, CSTB, CSTF2, CTBP1, CTCF, CTNNA1, CTNNB1, CTNND1, CTPS1, CTSB, CTSC, CTSD, CTSG, CTTN, CUL2, CUL3, CUTA, CWC15, CYB5A, CYB5R1, CYB5R3, CYC1, CYCS, CYFIP1, CYRIB, CYSRT1, CZIB, DAPL1, DARS1, DAZAP1, DBI, DBN1, DBT, DCN, DCPS, DCTD, DCTN2, DCTN3, DCTN4, DCXR, DDAH1, DDAH2, DDB1, DDI2, DDOST, DDRGK1, DDT, DDX1, DDX18, DDX21, DDX23, DDX39A, DDX39B, DDX3X, DDX42, DDX46, DDX5, DDX6, DECR1, DEFA3, DEK, DENR, DERA, DES, DFFA, DGKA, DHCR24, DHRS1, DHRS4, DHRS7, DHX15, DHX29, DHX9, DIAPH1, DIP2B, DKC1, DLAT, DLD, DLG1, DLST, DNAJA1, DNAJA2, DNAJB1, DNAJC13, DNAJC3, DNAJC7, DNAJC8, DNAJC9, DNM1L, DNM2, DNPEP, DNPH1, DOCK9, DPP3, DPY30, DPYD, DPYSL2, DRG1, DSC2, DSG1, DSG2, DSG3, DSP, DST, DSTN, DTX3L, DTYMK, DUOX1, DUOXA1, DUSP3, DYNC1H1, DYNC1I2, DYNC1LI1, DYNC1LI2, DYNLL1, DYNLRB1, EBNA1BP2, ECH1, ECHDC3, ECHS1, ECI1, ECI2, ECM1, ECPAS, EDC4, EDF1, EEA1, EEF1A1, EEF1D, EEF1E1, EEF1G, EEF2, EFHD2, EFTUD2, EGFR, EHD1, EHD2, EHD3, EHD4, EHHADH, EIF1AX, EIF2A, EIF2AK2, EIF2B1, EIF2B3, EIF2B4, EIF2S1, EIF2S2, EIF2S3, EIF3A, EIF3B, EIF3C, EIF3D, EIF3E, EIF3F, EIF3G, EIF3H, EIF3I, EIF3J, EIF3K, EIF3L, EIF3M, EIF4A1, EIF4A2, EIF4A3, EIF4B, EIF4E, EIF4EBP1, EIF4G1, EIF4G2, EIF4H, EIF5, EIF5A, EIF5B, EIF6, ELAVL1, ELOB, ELOC, EMC1, EMD, EML2, EML4, ENDOD1, ENDOU, ENO1, ENOPH1, ENY2, EPHA2, EPHX1, EPHX2, EPPK1, EPRS1, EPS15, EPS15L1, EPS8L1, EPS8L2, EPX, ERAP1, ERBB2, ERLIN1, ERLIN2, ERMP1, ERO1A, ERP29, ERP44, ESD, ESRP1, ESRP2, ESYT1, ETF1, ETFA, ETFB, ETFDH, ETHE1, EVPL, EWSR1, EXOC1, EXOC3, EXOC4, EXOC5, EXOC7, EXOC8, EZR, F11R, F13A1, F2, FABP5, FAF2, FAH, FAHD1, FAM114A1, FAM120A, FAM162A, FAM25G, FAM3B, FAM3C, FAM3D, FARSA, FARSB, FASN, FAU, FBL, FBN1, FBP1, FDPS, FDXR, FEN1, FERMT3, FGA, FGB, FGFBP1, FGG, FH, FHL1, FIP1L1, FKBP15, FKBP1A, FKBP3, FKBP4, FKBP8, FLNA, FLNC, FLOT1, FMR1, FN1, FN3KRP, FNTA, FSCN1, FTH1, FUBP1, FUBP3, FUS, FUT3, FXR1, FXR2, G3BP1, G6PD, GAA, GAK, GALE, GALK1, GALNT7, GAPDH, GART, GBA1, GBE1, GBF1, GBP2, GBP6, GC, GCDH, GCLC, GCN1, GDI1, GDI2, GDPD3, GFPT1, GFUS, GGCT, GGH, GID8, GIGYF2, GIMAP4, GIPC1, GLG1, GLO1, GLOD4, GLRX, GLRX3, GLTP, GLUD1, GLUL, GMDS, GMFB, GMFG, GMPPA, GMPPB, GMPR2, GMPS, GNAI2, GNB1, GNB2, GNG12, GNL1, GOLGA2, GOLGA4, GOLGB1, GORASP2, GOT1, GOT2, GPC1, GPD1L, GPD2, GPHN, GPI, GPS1, GPT2, GPX1, GPX4, GRHPR, GRIPAP1, GRN, GRPEL1, GSDMD, GSPT1, GSR, GSS, GSTK1, GSTO1, GSTP1, GSTZ1, GTF2F1, GTF2F2, GTF2I, GTPBP4, GUK1, GYS1, H1-0, H1-1, H1-10, H1-2, H1-3, H1-4, H1-5, H3-7, H6PD, HACL2, HADH, HADHA, HADHB, HAGH, HARS1, HBA1, HBB, HBD, HCFC1, HCLS1, HDAC1, HDGF, HDGFL2, HDLBP, HEBP1, HEBP2, HECTD1, HERC4, HEXB, HGS, HIBADH, HIBCH, HIGD1A, HINT1, HIP1R, HK1, HK2, HMBS, HMGB2, HMGB3, HMGCL, HMGCS1, HMGN1, HMGN2, HMGN4, HMOX2, HNRNPA0, HNRNPA3, HNRNPAB, HNRNPD, HNRNPDL, HNRNPF, HNRNPH1, HNRNPH2, HNRNPH3, HNRNPL, HNRNPM, HNRNPU, HNRNPUL1, HNRNPUL2, HOOK1, HOOK3, HOPX, HP, HP1BP3, HPGD, HPRT1, HPX, HRG, HSD17B10, HSD17B12, HSD17B4, HSD17B8, HSDL2, HSP90AA1, HSP90AB1, HSP90B1, HSPA1A, HSPA2, HSPA4, HSPA4L, HSPA5, HSPA8, HSPA9, HSPB1, HSPB8, HSPBP1, HSPD1, HSPE1, HSPG2, HSPH1, HUWE1, HYOU1, IARS1, IARS2, IDE, IDH1, IDH2, IDH3A, IDH3B, IDH3G, IDI1, IFI16, IFI35, IGBP1, IGF2R, IGLL5, IK, IL18, IL36A, ILF2, ILF3, ILK, ILKAP, IMMT, IMPA1, IMPA2, IMPDH2, INPP1, IPO4, IPO7, IQGAP1, IRF6, IRGQ, ISOC1, ISOC2, IST1, ISYNA1, ITGA2, ITGA3, ITGA6, ITGB1, ITGB2, ITGB4, ITIH1, ITIH2, ITIH4, ITPA, ITPKC, ITPR3, IVL, JCHAIN, JPT1, JUP, KARS1, KCTD12, KGD4, KHDRBS1, KHSRP, KIAA1217, KIF21A, KIF5B, KLC3, KLK10, KLK11, KLK12, KLK13, KLK7, KNG1, KPNA2, KPNA4, KPNA6, KPNB1, KRAS, KRT18, KTN1, KYAT3, LAD1, LAMA3, LAMB2, LAMB3, LAMC1, LAMC2, LAMP1, LAMTOR1, LANCL1, LAP3, LARP1, LARS1, LASP1, LBR, LCN2, LCP1, LDHA, LDHB, LEMD2, LETM1, LGALS1, LGALS3, LGALS3BP, LGALS7, LGALSL, LHPP, LIMA1, LIN7C, LLGL1, LLGL2, LMAN1, LMAN2, LMF2, LMNA, LMNB1, LMNB2, LMO7, LPP, LRG1, LRPPRC, LRRC47, LRRC59, LRRFIP1, LRRFIP2, LSM14A, LSM3, LSM4, LSM5, LSM6, LSP1, LSR, LSS, LTA4H, LTF, LUC7L2, LUC7L3, LUM, LUZP1, LY6D, LYPD3, LYPLA1, LYPLA2, LYZ, MAB21L4, MACROH2A1, MACROH2A2, MAGT1, MANF, MAOA, MAP2K2, MAP2K3, MAP4, MAP7, MAP7D1, MAPK1, MAPK13, MAPK14, MAPK3, MAPRE1, MARCKS, MARK2, MAST4, MAT2A, MAT2B, MATR3, MBD2, MCCC1, MCCC2, MCM2, MCM3, MCM4, MCM5, MCM6, MCM7, MCTS1, MDH1, MDH2, ME1, ME2, MEAK7, MECP2, MEMO1, METAP1, MFAP1, MGLL, MGMT, MGST3, MICALL1, MIF, MINK1, MIX23, MMAB, MMS19, MMUT, MOB1A, MOB4, MOGS, MOV10, MPI, MPO, MPP7, MRE11, MRI1, MRPL1, MRPL11, MRPL12, MRPL14, MRPL15, MRPL17, MRPL28, MRPL39, MRPL43, MRPL45, MRPL46, MRPL47, MRPS22, MRPS23, MRPS28, MRPS9, MRRF, MSN, MT-ATP8, MT-CO2, MT1X, MTA2, MTAP, MTCH2, MTDH, MTHFD1, MTPN, MTREX, MUC1, MUC21, MUC4, MUC5AC, MVB12A, MVD, MVK, MVP, MX1, MYBBP1A, MYCBP, MYDGF, MYG1, MYH10, MYH14, MYH9, MYL12A, MYLK, MYO18A, MYO1B, MYO1C, MYO1D, MYO1E, MYO5B, MYOF, MZB1, NAA10, NAA15, NAA50, NACA, NAE1, NAGK, NAMPT, NANS, NAP1L1, NAP1L4, NAPA, NAPG, NAPRT, NARS1, NASP, NAXE, NBEAL2, NCCRP1, NCKAP1, NCLN, NDRG1, NDRG3, NDUFA10, NDUFA12, NDUFA13, NDUFA2, NDUFA5, NDUFA6, NDUFA7, NDUFA8, NDUFA9, NDUFAF2, NDUFB10, NDUFB4, NDUFB9, NDUFS1, NDUFS2, NDUFS3, NDUFS4, NDUFS5, NDUFS6, NDUFS7, NDUFS8, NDUFV1, NDUFV2, NDUFV3, NEBL, NECTIN1, NECTIN4, NEDD8, NEK9, NELFE, NFKB1, NHERF1, NHP2, NHSL3, NIBAN1, NIBAN2, NIPSNAP1, NIPSNAP2, NIPSNAP3A, NIT1, NIT2, NLRX1, NMT1, NNT, NOL3, NONO, NOP10, NOP2, NOP56, NOP58, NPC2, NPEPPS, NPLOC4, NPM1, NPTN, NQO1, NQO2, NRBP1, NRDC, NSDHL, NSF, NSFL1C, NSUN2, NT5C2, NT5DC1, NUBP2, NUCB1, NUCB2, NUCKS1, NUCLEOLIN, NUDC, NUDCD2, NUDT21, NUDT5, NUMA1, NUP153, NUP155, NUP214, NUP35, NUP50, NUP62, NUP93, NUP98, NUTF2, OAS3, OAT, OCIAD1, OCIAD2, OGA, OGDH, OGN, OLA1, OPA1, OPLAH, OPTN, ORM1, OSBP, OSTF1, OTUB1, OXCT1, P4HB, PA2G4, PABPC1, PABPC4, PABPN1, PACSIN2, PACSIN3, PADI1, PAFAH1B1, PAFAH1B2, PAFAH1B3, PAICS, PAK2, PAK4, PALLD, PAPSS1, PARD3, PARK7, PARP1, PARP4, PAWR, PAXX, PBDC1, PC, PCBP1, PCCA, PCCB, PCK2, PCM1, PCMT1, PCNA, PCNP, PCYOX1, PCYT1A, PDAP1, PDCD10, PDCD4, PDCD5, PDCD6, PDCD6IP, PDE12, PDHA1, PDHB, PDHX, PDIA3, PDIA4, PDIA6, PDLIM1, PDLIM2, PDLIM4, PDLIM5, PDLIM7, PDS5A, PDXK, PEA15, PEBP1, PEF1, PELP1, PEPD, PFAS, PFDN1, PFDN2, PFDN5, PFDN6, PFKL, PFKM, PFKP, PFN1, PGAM1, PGK1, PGLS, PGLYRP2, PGM1, PGM2, PGM3, PGRMC1, PGRMC2, PHB1, PHF5A, PHGDH, PHPT1, PI3, PICALM, PIN1, PIP4K2C, PIR, PITHD1, PITPNA, PITPNB, PITRM1, PITX1, PKM, PKN2, PKP1, PLAA, PLCB3, PLCD1, PLD1, PLEKHA7, PLG, PLIN3, PLRG1, PLS3, PLXNB2, PML, PMM2, PMPCA, PMPCB, PMVK, PNN, PNP, PNPO, PNPT1, POF1B, POLDIP3, POLR1C, POLR2B, POLR2E, PON1, POR, PPA1, PPA2, PPCS, PPFIBP2, PPIA, PPIB, PPID, PPIF, PPIH, PPIL1, PPL, PPM1G, PPME1, PPP1CA, PPP1CB, PPP1R12A, PPP1R13L, PPP1R14B, PPP1R18, PPP1R2, PPP1R7, PPP1R9B, PPP2R1A, PPP2R2A, PPP2R5A, PPP2R5E, PPP3CA, PPP4R1, PPP4R2, PPP5C, PPP6C, PPT1, PQBP1, PRCP, PRDX1, PRDX2, PRDX3, PRDX4, PRDX5, PRDX6, PRELP, PREP, PRG2, PRG3, PRKAA1, PRKAR1A, PRKAR2A, PRKCD, PRKCSH, PRKDC, PRKRA, PRMT1, PRMT5, PRPF19, PRPF31, PRPF4, PRPF40A, PRPF6, PRPF8, PRPS2, PRRC2C, PRSS27, PRXL2A, PSAT1, PSIP1, PSMA1, PSMA2, PSMA3, PSMA4, PSMA5, PSMA6, PSMA7, PSMB1, PSMB10, PSMB2, PSMB3, PSMB4, PSMB5, PSMB6, PSMB7, PSMB8, PSMB9, PSMC1, PSMC3, PSMC4, PSMC5, PSMC6, PSMD1, PSMD10, PSMD11, PSMD12, PSMD13, PSMD14, PSMD2, PSMD3, PSMD4, PSMD5, PSMD6, PSMD7, PSMD8, PSMD9, PSME1, PSME2, PSME3, PSPC1, PTBP1, PTBP3, PTCD3, PTGES2, PTGES3, PTGFRN, PTGR1, PTGS1, PTK6, PTK7, PTMA, PTMS, PTPN11, PTPN23, PTPN6, PTPRF, PUF60, PURA, PURB, PXN, PYGB, PYGL, PYM1, QDPR, QKI, QSOX1, RAB10, RAB11FIP1, RAB13, RAB14, RAB18, RAB1A, RAB1B, RAB21, RAB25, RAB27B, RAB2A, RAB35, RAB3D, RAB3GAP1, RAB3GAP2, RAB5A, RAB5B, RAB5C, RAB7A, RAB8A, RABGAP1, RABGGTA, RAC2, RACK1, RAD23B, RAD50, RAE1, RALA, RALB, RALY, RAN, RANBP1, RANBP2, RANBP3, RANBP9, RANGAP1, RAP1GDS1, RARS1, RBBP4, RBBP7, RBM14, RBM25, RBM3, RBM39, RBM4, RBM47, RBM8A, RBMX, RBMXL1, RBP4, RBX1, RCC1, RCC2, RDX, RECQL, REEP5, RELA, RELCH, REPS1, REXO2, RGS10, RHOG, RHOT2, RNASE2, RNASE3, RNASE7, RNASET2, RNF213, RNH1, RNPEP, RNPS1, RO60, RPA1, RPA2, RPA3, RPE, RPL10, RPL10A, RPL12, RPL13, RPL13A, RPL14, RPL15, RPL17, RPL18, RPL18A, RPL19, RPL21, RPL22, RPL23, RPL23A, RPL24, RPL26, RPL27, RPL27A, RPL28, RPL29, RPL3, RPL30, RPL31, RPL32, RPL34, RPL35, RPL35A, RPL36, RPL36AL, RPL37A, RPL38, RPL4, RPL5, RPL6, RPL7, RPL7A, RPL8, RPL9, RPLP0, RPLP1, RPLP2, RPN1, RPN2, RPRD1B, RPS10, RPS12, RPS13, RPS14, RPS15, RPS16, RPS17, RPS18, RPS19, RPS2, RPS20, RPS21, RPS23, RPS24, RPS25, RPS26, RPS27A, RPS28, RPS29, RPS3, RPS3A, RPS4X, RPS5, RPS6, RPS6KA1, RPS6KA3, RPS7, RPS8, RPS9, RPTN, RRAD, RRBP1, RRM1, RRP12, RRS1, RSL1D1, RSU1, RTCA, RTCB, RTN4, RTRAF, RUFY1, RUVBL1, RUVBL2, S100A10, S100A11, S100A14, S100A16, S100A2, S100A4, S100A6, S100A8, S100A9, S100P, SAA4, SACK1B, SACK1H, SACM1L, SAE1, SAFB, SAMD9, SAMHD1, SAP18, SARNP, SART3, SASH1, SBDS, SBSN, SCAMP2, SCAMP3, SCARB2, SCFD1, SCIN, SCP2, SCPEP1, SCRIB, SCRN1, SDCBP2, SDHA, SDHB, SDR16C5, SEC13, SEC16A, SEC22B, SEC23A, SEC23B, SEC23IP, SEC24B, SEC24C, SEC31A, SEC61A1, SEC61B, SEC62, SELENBP1, SEPHS1, SERBP1, SERPINA1, SERPINA3, SERPINB1, SERPINB13, SERPINB2, SERPINB3, SERPINB4, SERPINB5, SERPINB6, SERPINC1, SERPINF1, SERPINF2, SERPING1, SERPINH1, SET, SF1, SF3A1, SF3A2, SF3A3, SF3B1, SF3B2, SF3B3, SF3B5, SF3B6, SFN, SFPQ, SFXN1, SGPL1, SGTA, SH2D4A, SH3BGRL, SH3BGRL3, SH3BP1, SH3GL1, SH3GLB1, SH3GLB2, SH3PXD2A, SHMT1, SHMT2, SHTN1, SKIC3, SKIC8, SKP1, SLAIN2, SLC16A1, SLC1A5, SLC25A1, SLC25A10, SLC25A11, SLC25A12, SLC25A13, SLC25A24, SLC25A3, SLC25A6, SLC27A4, SLC2A1, SLC3A2, SLC4A1, SLC7A1, SLC7A5, SLIRP, SLK, SLPI, SLTM, SLURP1, SMAP1, SMARCA4, SMARCA5, SMARCC2, SMARCE1, SMC1A, SMC3, SMS, SMTN, SMU1, SNAP23, SNAP29, SNCA, SND1, SNRNP200, SNRNP40, SNRPA, SNRPA1, SNRPB, SNRPD1, SNRPD2, SNRPD3, SNRPE, SNRPF, SNRPG, SNU13, SNW1, SNX1, SNX12, SNX2, SNX3, SNX5, SNX6, SNX9, SOD1, SOD2, SOD3, SON, SORBS1, SORD, SOWAHC, SPAG9, SPATS2L, SPCS2, SPINK5, SPR, SPRR1A, SPRR1B, SPRR3, SPTBN1, SPTBN2, SPTLC1, SPTLC2, SQOR, SQSTM1, SRI, SRM, SRP14, SRP19, SRP54, SRP68, SRP72, SRP9, SRPRA, SRPRB, SRRM1, SRRM2, SRRT, SRSF1, SRSF10, SRSF2, SRSF3, SRSF4, SRSF6, SRSF7, SRSF9, SSB, SSBP1, SSH3, SSR4, SSRP1, ST13, ST14, STARD10, STARD5, STAT1, STAT3, STAU1, STIM1, STIP1, STK24, STK39, STMN1, STOM, STOML2, STRAP, STRN, STT3A, STT3B, STUB1, STX12, STX7, STXBP2, STXBP3, SUB1, SUCLA2, SUCLG1, SUCLG2, SUGT1, SULT2B1, SUMF2, SUMO2, SUN2, SUPT16H, SVIL, SWAP70, SYAP1, SYK, SYNE2, SYNM, SYNPO, SYTL1, SZRD1, TACC2, TACSTD2, TAF15, TAGLN, TAGLN2, TALDO1, TAP1, TAP2, TAPBP, TARDBP, TARS1, TAX1BP3, TBC1D2, TBCA, TBCB, TBL2, TCEA1, TCERG1, TCOF1, TCP1, TECR, TES, TF, TFG, TFRC, TGFBI, TGM1, TGM2, TGM3, THBD, THEM6, THOC3, THOP1, THRAP3, THUMPD1, THYN1, TIMCC, TIMM13, TIMM44, TIMM50, TIMM8A, TIMM8B, TIMM9, TIPRL, TJP2, TJP3, TKFC, TKT, TLN1, TM9SF3, TM9SF4, TMA7, TMED10, TMED9, TMEM109, TMEM43, TMOD3, TMPO, TMPRSS11B, TMPRSS11E, TMSB10, TMSB4X, TMT1A, TMTC3, TMX1, TMX2, TNC, TNFAIP6, TNPO1, TNXB, TOLLIP, TOM1, TOMM34, TOMM40, TOMM6, TOMM70, TOP1, TOP2B, TP53I3, TP63, TPD52, TPD52L1, TPI1, TPM3, TPM4, TPP1, TPP2, TPPP, TPPP3, TPR, TPRG1, TPSAB1, TPT1, TRA2A, TRA2B, TRAFD1, TRAP1, TRIM16, TRIM21, TRIM25, TRIM28, TRIM29, TRIP10, TRIP12, TRIP6, TRIR, TRMT112, TSG101, TSLIG3B, TSN, TSNAX, TST, TSTD1, TTC1, TTC22, TTC9, TTLL12, TTR, TUBA1C, TUBA4A, TUBB, TUBB6, TUBG1, TUFM, TUFT1, TWF1, TWF2, TXLNA, TXN, TXNDC12, TXNDC17, TXNL1, TXNRD1, TYMP, U2AF2, U2SURP, UACA, UBA1, UBA2, UBA3, UBA5, UBA6, UBA7, UBAP2L, UBE2K, UBE2M, UBE2V2, UBL5, UBR4, UBTF, UBXN1, UBXN4, UCHL3, UCHL5, UFC1, UFD1, UFL1, UGDH, UGGT1, UGT1A7, UNC45A, UPF1, UPK3BL1, UPP1, UQCRB, UQCRC1, UQCRC2, UQCRFS1, UQCRH, UROD, USO1, USP14, USP15, USP5, USP7, USP9X, UTP18, VAMP3, VAMP8, VAPA, VAPB, VARS1, VASP, VAT1, VBP1, VCL, VCP, VDAC1, VDAC2, VDAC3, VIM, VPS18, VPS26A, VPS28, VPS29, VPS35, VPS37B, VPS4A, VPS4B, VSIG10L, VSNL1, VTA1, VTN, VWA5A, WARS1, WASF2, WASHC2C, WASL, WBP11, WDR1, WDR13, WDR5, XPNPEP1, XPO1, XPO7, XRCC1, XRCC5, XRCC6, XRN2, YAP1, YARS1, YBX1, YOD1, YTHDC1, YWHAE, YWHAG, YWHAH, YWHAQ, YWHAZ, ZBTB7B, ZC3H15, ZC3H4, ZC3HAV1, ZFR, ZMPSTE24, ZNF207, ZNF326, ZRANB2, ZYX
Column: jciinsight-8-172143-s153.xlsx-LFQ_2_peptides_final-Unnamed_0
Caption: Supplemental table 2

Paper: PMC10544209
